Gene lists read by software from the paper's tables and supplementary files (Rummagene). Names were converted to human gene symbols, whatever the organism studied; row order is not kept.

Genes (19): ALDH16A1, ALDH18A1, ALDH1A1, ALDH1A2, ALDH1A3, ALDH1B1, ALDH1L1, ALDH1L2, ALDH2, ALDH3A1, ALDH3A2, ALDH3B1, ALDH3B2, ALDH4A1, ALDH5A1, ALDH6A1, ALDH7A1, ALDH8A1, ALDH9A1
Column: molecules-27-08773.pdf-7-Unnamed_0

Paper: PMC9781114
